Paper: PMC6697672
Gene lists read by software from the paper's tables and supplementary files (Rummagene). Names were converted to human gene symbols, whatever the organism studied; row order is not kept.

Column: dddt-13-2787.nxml--Name
Caption: assay on an ABI 7500 (Applied Biosystems, USA). The primers used are shown in **Table 1**  Primers for RT-PCR performanceJNKATF6PERKLC3BHSAPBcl-2GAPDH
Genes (7): ATF6, BCL2, EIF2AK3, GAPDH, MAP1LC3B, MAPK8, MSH6
